Paper: PMC12078936
Gene lists read by software from the paper's tables and supplementary files (Rummagene). Names were converted to human gene symbols, whatever the organism studied; row order is not kept.

Column: supplimentaryfilebib_bbaf215.docx-7-Table_S7_Average_rank_of_common_6_cHKGs_between_STRING_and_IMEx_databases
Genes (5): HADHA, IGF1R, HSP90AA1, ASS1, ALDH1A1
